Source: Rummagene, which extracts columns of genes from supplementary tables. Genes are given as human symbols even where the study used another organism, and not in the table's order.

Genes (52): CDK5R1 CHMP7 FCRL1 LRIG1 TTN IGF2BP3 ELL3 TCL1A TOX2 RAPGEF5 NIBAN3 NEIL1 CLEC17A COL19A1 CD22 EBF1 SLC35G1 FCRL2 SNX25 TBC1D4 ZDBF2 EPHA4 HRK SYNGR3 PKIA DTX1 CPNE5 PPFIBP2 NUP62CL ABCB4 BLK LEF1 EPHX2 RAB30 IL21R CD79A EEIG1 ID3 MS4A1 VPREB3 PLEKHG1 TSPYL5 KLHL14 CXCR5 TNFRSF13C FFAR1 CR2 PAX5 CAMK2D AXIN2 APBB2 POU2AF1
Column: pone.0259197.s005.xlsx-56LessThan3YrsMarkerGenes-Gene_Symbol
Caption: **S3**  Marker gens in <3 year infants with AML.(XLSX)  Click here for additional data file

Genes (53): CDK5R1 PAX5 ELL3 BLK TNFRSF13C PLEKHG1 SLC35G1 RAPGEF5 TTN ZDBF2 CR2 CD79A LEF1 TBC1D4 CLEC17A TOX2 PPFIBP2 FFAR1 EBF1 EPHX2 LRIG1 SYNGR3 IL21R IGF2BP3 COL19A1 AXIN2 EEIG1 NEIL1 EPHA4 RAB30 ID3 POU2AF1 DTX1 VPREB3 APBB2 CXCR5 MS4A1 CPNE5 HRK TCL1A ABCB4 LOC124903372 TSPYL5 CD22 PKIA CAMK2D NUP62CL SNX25 FCRL2 NIBAN3 FCRL1 KLHL14 CHMP7
Column: pone.0259197.s005.xlsx-56LessThan3YrsMarkerGenes-Ensembl_ID
Caption: **S3**  Marker gens in <3 year infants with AML.(XLSX)  Click here for additional data file

Genes (47): PAX5 PPFIBP2 APBB2 TTN FCRL1 SNX25 LRIG1 CDK5R1 ID3 COL19A1 IL21R PLEKHG1 FFAR1 RAPGEF5 DTX1 BLK CD22 ZDBF2 TCL1A IGF2BP3 CR2 AXIN2 LEF1 VPREB3 CHMP7 CD79A HRK SYNGR3 ELL3 POU2AF1 NIBAN3 ABCB4 EPHA4 EBF1 TBC1D4 CXCR5 EEIG1 TNFRSF13C FCRL2 KLHL14 CPNE5 CAMK2D TSPYL5 PKIA MS4A1 NEIL1 RAB30
Column: pone.0259197.s005.xlsx-B_cell_subset-Naïve_B_cell_genes
Caption: **S3**  Marker gens in <3 year infants with AML.(XLSX)  Click here for additional data file

Genes (42): PLEKHG1 FCRL1 ELL3 EBF1 LRIG1 SNX25 KLHL14 POU2AF1 CDK5R1 PAX5 FCRL2 PKIA TCL1A SYNGR3 TOX2 ID3 BLK TBC1D4 CD79A HRK CPNE5 ABCB4 CXCR5 IL21R TSPYL5 TNFRSF13C MS4A1 CHMP7 EEIG1 VPREB3 CR2 CAMK2D RAB30 PPFIBP2 RAPGEF5 NIBAN3 NEIL1 IGF2BP3 CD22 TTN DTX1 NUP62CL
Column: pone.0259197.s005.xlsx-B_cell_subset-Germinal_Center_B_cells
Caption: **S3**  Marker gens in <3 year infants with AML.(XLSX)  Click here for additional data file

Genes (6): CD79A CR2 MS4A1 FCRL1 LEF1 CD22
Column: pone.0259197.s005.xlsx-B_cell_subset-Gene_Ontology_B_cell_proliferation
Caption: **S3**  Marker gens in <3 year infants with AML.(XLSX)  Click here for additional data file

Genes (49): POU2AF1 ID3 HRK DTX1 TSPYL5 ABCB4 NIBAN3 FCRL1 TOX2 ELL3 SNX25 LRIG1 EBF1 IGF2BP3 TTN PLEKHG1 TCL1A APBB2 TNFRSF13C PAX5 AXIN2 BLK NUP62CL ZDBF2 CD79A TBC1D4 PKIA FFAR1 CHMP7 CR2 CDK5R1 IL21R KLHL14 CD22 CAMK2D MS4A1 EPHA4 LEF1 RAPGEF5 NEIL1 PPFIBP2 FCRL2 SYNGR3 CXCR5 CPNE5 EEIG1 VPREB3 RAB30 COL19A1
Column: pone.0259197.s005.xlsx-B_cell_subset-Unique_Genes
Caption: **S3**  Marker gens in <3 year infants with AML.(XLSX)  Click here for additional data file

Genes (33): NRF1 ESR1 NFATC3 REL E2F4 RFX5 RARA SP1 YBX1 PRDM14 ETS1 FOXP3 GATA2 NANOG TFAP2C NFKB1 TAL1 POU2F1 RXRA TCF3 CREB1 POU5F1 FOXA1 AR TP73 GATA1 HIF1A SOX2 MYC GATA3 REST RELA HNF4A
Column: pone.0259197.s005.xlsx-upstream_TFs-Upstream_TF
Caption: **S3**  Marker gens in <3 year infants with AML.(XLSX)  Click here for additional data file

Genes (50): PLEKHG1 IGF2BP3 VPREB3 LRIG1 AXIN2 APBB2 PKIA EEIG1 ZDBF2 EPHX2 RAPGEF5 COL19A1 CD22 SLC35G1 EBF1 CAMK2D TOX2 CHMP7 NUP62CL CXCR5 IL21R POU2AF1 TTN EPHA4 BLK TCL1A CDK5R1 ABCB4 HRK KLHL14 FFAR1 FCRL2 SNX25 DTX1 ELL3 FCRL1 MS4A1 CLEC17A TSPYL5 CD79A CPNE5 NIBAN3 LEF1 ID3 TBC1D4 RAB30 NEIL1 PAX5 PPFIBP2 CR2
Column: pone.0259197.s005.xlsx-upstream_TFs-Infant_AML_gene
Caption: **S3**  Marker gens in <3 year infants with AML.(XLSX)  Click here for additional data file

Genes (32): APBB2 EEIG1 SNX25 ID3 CPNE5 CD79A IGF2BP3 CR2 TOX2 SLC35G1 EPHA4 LEF1 CAMK2D HRK EBF1 BLK RAB30 IL21R TSPYL5 NEIL1 NIBAN3 CDK5R1 LRIG1 TBC1D4 CXCR5 AXIN2 DTX1 PKIA POU2AF1 CHMP7 PPFIBP2 ELL3
Column: pone.0259197.s005.xlsx-upstream_TFs-ETS1_target_genes
Caption: **S3**  Marker gens in <3 year infants with AML.(XLSX)  Click here for additional data file

Genes (474): DOCK3 MBD2 CD34 EGR1 CCNG1 MYC MMP9 TBK1 RUNX3 THBS1 MMP7 MAPK1 CREB1 HNF4G PIK3CG PROX1 COL4A4 PRKCA CFTR LGR4 CADM1 NEDD4L OLFM4 GATA6 SPRED1 REG4 TGFBI ENG FOXM1 PHLPP2 BCL2 GDNF MST1 PIM1 TICAM1 ZNRD2 RBL2 CREBZF TCEAL1 PGR CCNA2 ELAVL1 NOX4 MYLIP MMP2 BMP7 BCL10 SOCS5 MTHFD1 ARRB2 PPARG ABL1 PLXNC1 VEZT ZNF350 ARID1A MALT1 LOX PUM2 CYP4Z1 MMP14 MFN2 STAT5A COL16A1 ARF4 CAMKK2 ZC3H12A FZD7 IGF1R SKP2 RNF2 RAB38 ZEB2 CHMP2B XIAP STMN1 CASP3 TWIST1 BCL11A KLF17 COL3A1 SOCS1 WIF1 CEMIP2 NFATC3 CORO1A CDC25B IGF2BP1 VAV2 RUNX2 ATM EGR2 EYA2 EFNB2 TGIF1 QKI IFNG RAP2A CIT GPR78 NAA10 TRIM2 CDKN1B PRKAA1 ESR2 N4BP1 SREBF2 VEGFA ADAM9 FOXO3 IRS1 IFNB1 ALCAM IL7 HSPA5 LRP6 MEOX2 RASSF1 MTMR3 STAT5B CBX7 BIRC5 TGFBRAP1 CRK CDX2 KIT SSX2IP SMAD5 SAV1 CDKN2D UHRF1 DNMT1 IL6R RAB1A HLA-G CCNE2 TP53 NCAM1 ABCC1 CCND2 APAF1 NFKB1 NOTCH3 PLK2 CRIM1 TMED7 MAFB RAB27A TSC1 FBXW7 RUNX1 REST TTN STAU1 OPRM1 GNAI2 ITGB8 CCND1 TGFB1 ADAM10 SLC2A3 CASZ1 MYBL1 CUL4A CTTN SIRPA TGFBR1 APC GPD1L IGFBP1 CDC34 ADAMTS6 NOTCH2 TNRC6A TIMP3 MMP1 NOTCH4 GSK3B DICER1 TUBB4B PTPN22 TAB3 DDIT4 BTBD3 HOXB5 BECN1 OXTR RARB TRAF3IP2 BRCA1 IGF2BP3 NAIP MT-CYB HIVEP1 EPHB4 FOXO1 MERTK STARD13 IL1RAPL1 SMAD1 PLAG1 ESR1 STAT1 AP3B1 ZNF763 MUC4 SMAD4 FBN1 TGFBR2 GAP43 RALA GJA1 HIF1A NF1 AKT1 E2F1 SAMHD1 ANGPT2 MYB CTNNB1 CLDN10 BCL2L11 FGG NFE2L2 FOXP1 E2F2 SOCS3 ROCK1 TIMP2 RPS23 PIK3CD LIN28A NRP1 NTRK3 GOLPH3 ICAM1 GNAI3 HOXA9 RAB5A TNFSF10 HES1 FOXD1 MAP3K8 DVL2 MCL1 CRKL DUSP5 PDPN TUG1 AKT2 ZDHHC9 ID2 ANXA1 AKT3 MTPN HRAS TGIF2 CERS2 GRB10 XBP1 RDH10 TAB2 HIPK3 ATG5 RAB14 MAGI2 TEK RB1CC1 CISH KPNB1 SNAI1 PAK2 STAT3 ANGPTL4 EP300 CASP7 PPP3CA CBL AHR SLC7A6 CYP19A1 ST8SIA4 ITGA5 ADGRE5 ETS1 DNMT3B CAB39 MECP2 KLF9 MTOR TERT BBC3 IKBKG CTBP2 CXCL8 S1PR1 USP4 MTDH MBNL3 ARHGAP5 PRKN KLF6 PPARA KRAS TGFB2 ERCC1 FZD6 ARNT IL6 CXCR4 ERG SRSF1 MYOCD WNT1 E2F6 HYCC1 ABCB1 TRPS1 CDK6 SLC2A1 DUSP6 NANOG NDRG2 ATF1 BNIP3 DYRK1B CCKBR TNFAIP8 RAD51 BMF MIF IL12RB2 CYP2J2 MGST2 ACAT1 DKK1 FLT3 TLR4 PRAP1 RAP1B FMR1 NRP2 MBNL2 TUSC3 CCNE1 CDH1 ERBB2 KAT2B DCBLD2 VIM IL10 PTK2 ERRFI1 BNIP3L CPEB3 VGLL4 IKBKB ADM BAMBI SMARCA5 PRRT2 FOS P2RX7 E2F5 PTPN7 ID4 TET1 CDK4 PITPNC1 INPP4B CXCL12 CPEB1 SLC7A5 PIK3R1 ARHGDIA ABCG2 SOX7 CD99 MET PIK3R2 POLD3 VCAM1 ILK CTDSPL NRAS PAK1 SOD2 PTPN11 HDAC4 DTL PTGS2 DIRAS3 RPS6KA5 BIRC6 CTHRC1 FAS NEUROD1 MGMT ACVR1 DPYSL2 PBX3 SMAD2 BAX SP1 ITGB1 LATS2 PDIA3 CPNE3 EZH2 MAP3K1 EGFL7 CDKN1C ITGB3 RND3 GALNT4 BCL9 MAPK9 SOX17 ARID4B DKK2 FOXL2 BDNF AVEN PRTG HIPK2 MPL CCR6 SOX2 GEMIN4 TCF4 NR1I2 RHOU CEBPA IL2 RB1 NFKBIA CCN1 WNT10B BACE1 NLK SRCIN1 RAB34 TM4SF1 HMGA2 BMP2 RPA1 MMP13 BMPR2 IGFBP2 IL11 PTEN RECK NOTCH1 SRF CTCF SREBF1 ZEB1 DRD2 CDKN1A ATG7 PRDM1 PDGFRB RGS5 ONECUT2 NR2E1 SIRT1 ASZ1 SERPINE1 ROCK2 INO80 PPP2R2A TNFRSF10B TIMP1 SGMS1
Column: pone.0259197.s004.xlsx-targets_of_top31_miRs-target
Caption: S1 and **S2**  miRNAs differentially expressed between <3 year infants with AML and >5 year children with AML., and predicted targets of the top 31 miRs (sheet 2).(XLSX)  Click here for additional data file

Paper: PMC8601427
